Paper: PMC13650810
Source: Rummagene, which extracts columns of genes from supplementary tables. Genes are given as human symbols even where the study used another organism, and not in the table's order.

Column: ADHM-15-0-s002.xlsx-Table_S5-Unnamed_8
Genes (143): ABCA1 ABLIM3 ADAMTS2 AIF1 ALDH1A1 ANK2 ANKRD29 ANXA3 APOC1 APOE C1QA C1QB C1QC C2 C4BPB C9 CABP4 CCL13 CCL18 CCL8 CD14 CD163 CD209 CD5L CD68 CFD CMBL CMKLR1 CNGA1 CNRIP1 COLEC12 CREG1 CRYBB1 CTSB CTSL CTTN CXADR CXCL12 CYBB CYP27A1 DAB2 DHDH DMXL2 DNM1 DRAM1 ECM1 EPHX1 EYA2 FCGR3A FGF13 FMNL2 FN1 FOLR2 FOXC1 FTL GLUL GNG12 GPNMB GPX3 GSDMA HAMP HOXB6 HSD17B14 IFI27 IFI30 IGF2BP3 ITLN1 ITSN1 KCNJ5 KCNMA1 KITLG KLHDC8B L1TD1 LAMC1 LGI2 LGMN LILRB5 LIPA LYPD2 LYVE1 MAFB MARCKS MARCO ME1 MERTK MGLL MMP14 MRO MTSS1 MYO7A MYZAP NEURL2 NPL NR1H3 NRP1 NRP2 NUPR1 OTOA PIR PKD2L1 PLA2G7 PLPP3 PLTP PMP22 PNMA8B PPIC PROS1 PSAP RAB3IL1 RAB42 RBP4 RGL1 RGL3 RNASE1 RNASE2 RNASE3 S100A8 S100A9 SAMD4A SDC3 SELENOP SHE SIGLEC1 SLC1A3 SLC2A5 SLC40A1 SLC7A8 SLCO2B1 SMPDL3A SNX24 SPIC STAB1 STARD13 TBX1 TCN2 TDRD10 TIMD4 TMEM37 TPRG1 TREM2 TRPV4 TSPAN4 WLS
